Paper: PMC12681121
Gene lists read by software from the paper's tables and supplementary files (Rummagene). Names were converted to human gene symbols, whatever the organism studied; row order is not kept.

Column: 42523_2025_Article_492.nxml-Table_5-Gene_set
Genes (14): IL18, CXCL13, IFNG, NFKB1, MYD88, CCL5, IFNA1, IL15, MAPK14, CCR7, TNF, CXCL10, IL6, IL33
